Gene lists read by software from the paper's tables and supplementary files (Rummagene). Names were converted to human gene symbols, whatever the organism studied; row order is not kept.

Genes (5): BIRC5 NAMPT RICTOR RPTOR SIRT1
Column: 41598_2025_Article_29057.nxml-Table_1-Primer_targets

Paper: PMC12764808
